Paper: PMC6811882
Source: Rummagene, which extracts columns of genes from supplementary tables. Genes are given as human symbols even where the study used another organism, and not in the table's order.

Column: mmc1.xlsx-Sheet1-Unnamed_2
Caption: Multimedia component 1
Genes (1306): A1BG A2M AARS1 ABHD14B ABI3BP ACAA1 ACAA2 ACACA ACAD8 ACADM ACADS ACADSB ACADVL ACAT1 ACAT2 ACBD7 ACLY ACO1 ACO2 ACOT9 ACP1 ACSF2 ACSL1 ACSL6 ACSM1 ACSS2 ACTA2 ACTB ACTN1 ACTN4 ACTR1A ACTR2 ACTR3 ACYP1 ADA ADAM10 ADD1 ADD2 ADD3 ADH5 ADIPOQ ADK ADRM1 ADSL AEBP1 AFM AGL AGPAT2 AGT AHCY AHCYL2 AHNAK AHSG AHSP AIF1 AIFM2 AK1 AK2 AK3 AKAP12 AKR1A1 AKR7A2 ALAD ALB ALDH16A1 ALDH1A1 ALDH2 ALDH3A2 ALDH6A1 ALDH7A1 ALDH9A1 ALDOA ALDOB ALYREF AMBP AMY2B ANK1 ANP32A ANPEP ANXA1 ANXA11 ANXA2 ANXA3 ANXA4 ANXA5 ANXA6 ANXA7 ANXA8 AOC3 AOX1 AP1M1 AP2A2 AP2B1 AP2M1 APCS APEH APEX1 APMAP APOA1 APOA2 APOA4 APOB APOC2 APOC3 APOD APOE APOH APOM APPL1 APRT AQP1 ARCN1 ARF1 ARF4 ARF6 ARG1 ARHGAP1 ARHGDIA ARHGDIB ARL6IP1 ARL6IP5 ARMC10 ARPC1B ARPC2 ARPC3 ARPC4 ARPC5 ASL ASPH ASPN ASRGL1 ATIC ATL3 ATP1A1 ATP2A2 ATP2B1 ATP2B2 ATP5F1A ATP5F1B ATP5F1C ATP5F1D ATP5ME ATP5MF ATP5MK ATP5PB ATP5PD ATP5PF ATP5PO ATP6V1A ATP6V1B2 AZGP1 AZU1 B2M BAG3 BCAM BCAP31 BCHE BCL2L13 BGN BIN2 BLMH BLVRA BLVRB BOLA2B BPNT1 BSG C1QA C1QB C1QC C1R C1S C2 C2CD2 C3 C4A C4BPA C5 C6 C7 C8A C8B C8G C9 CA2 CACNA2D1 CACYBP CALD1 CALR CALU CAND1 CAP1 CAPG CAPN1 CAPN2 CAPNS1 CAPZA1 CAPZB CARHSP1 CASS4 CAST CAT CAV1 CAV2 CAVIN1 CAVIN2 CAVIN3 CCT2 CCT3 CCT4 CCT5 CCT6A CCT7 CCT8 CD109 CD14 CD151 CD163 CD177 CD200 CD300LG CD34 CD36 CD44 CD46 CD47 CD58 CD59 CD5L CD63 CD81 CD9 CD99 CDC37 CDC42 CDH13 CDS2 CFB CFD CFH CFI CFL1 CFP CHI3L1 CIAPIN1 CIRBP CKAP4 CKB CLDN5 CLEC11A CLEC3B CLIC1 CLIC2 CLIC4 CLTB CLTC CLU CMPK1 CNDP2 CNN1 CNN3 CNP CNRIP1 COL12A1 COL14A1 COL15A1 COL18A1 COL1A1 COL1A2 COL2A1 COL3A1 COL4A1 COL4A2 COL6A1 COL6A2 COL6A3 COL6A6 COLGALT1 COPA COPB1 COPB2 COPE COPG1 COPS2 COPS4 COPS7A COPS8 COQ8A CORO1A CORO1B CORO1C COTL1 COX4I1 COX6B1 COX7C COXFA4 CP CPB2 CPN2 CPNE1 CPNE3 CRIP2 CRISP3 CRK CRP CRYAB CRYL1 CRYZ CS CSDE1 CSE1L CSN1S1 CSN2 CSN3 CSRP1 CSTB CTNNA1 CTNNB1 CTSC CTSD CTSS CTTN CYB5A CYB5R3 CYBRD1 CYC1 CYCS CYGB CYRIB DAD1 DARS1 DBI DBN1 DCN DCTN1 DCTN2 DCTN6 DCUN1D1 DCXR DDAH2 DDB1 DDHD2 DDI2 DDOST DDT DDX1 DDX17 DDX31 DDX39B DDX3X DECR1 DEFB4A DEK DERA DES DHRS1 DHRS7 DHX15 DHX9 DLD DLG1 DLST DMBT1 DMTN DNAJB1 DNPEP DPP3 DPT DPYSL2 DPYSL3 DSG1 DSP DSTN DTD1 DYNC1H1 DYNC1I2 DYNC1LI2 DYNLL1 DYNLL2 DYNLRB1 DYSF EBP ECHDC1 ECHS1 ECM1 EEA1 EEF1A1 EEF1B2 EEF1D EEF1G EEF2 EFEMP1 EFHD2 EHD1 EHD2 EHD4 EIF1 EIF2S1 EIF3C EIF3F EIF3H EIF3I EIF3J EIF3K EIF4A1 EIF4A2 EIF4B EIF4H EIF5A ELANE ELAVL1 ELOC EMD EMILIN1 EML2 ENO1 ENPP1 EPB41 EPB41L2 EPB42 EPHX1 EPHX2 EPS15L1 ERH ERLIN2 ERO1A ERP29 ERP44 ESAM ESD ESYT1 ESYT2 ETFA ETFB EZR F10 F13A1 F13B F2 F5 F9 FABP4 FABP5 FAH FASN FAU FBLN1 FBLN2 FBLN5 FBN1 FBP1 FCER1G FDPS FERMT2 FERMT3 FETUB FGA FGB FGG FGL1 FGL2 FH FHL1 FIS1 FITM2 FKBP11 FKBP1A FKBP2 FKBP3 FKBP4 FKBP8 FLNA FLNB FLNC FLOT1 FLOT2 FMOD FN1 FN3KRP FOLH1 FSCN1 FTH1 FTL FUBP1 FUS G6PD GALK1 GALM GANAB GAPDH GATD3 GBE1 GC GCLC GCLM GDA GDI1 GDI2 GET3 GFPT1 GLIPR2 GLO1 GLOD4 GLRX GLUD1 GLUL GLYAT GNA11 GNAI1 GNAI2 GNAI3 GNAQ GNAS GNB1 GNB4 GNG12 GNPDA2 GOT1 GOT2 GP2 GPD1 GPI GPLD1 GPX1 GPX3 GRB2 GRHPR GSN GSS GSTM1 GSTM3 GSTM4 GSTO1 GSTP1 GSTT1 GYG1 H1-0 H1-10 H1-2 H2AC20 H2BC11 H3-3A HADH HADHA HADHB HAGH HARS1 HBB HBE1 HBQ1 HBZ HDGF HEBP1 HERC4 HGFAC HIBADH HK1 HMGB1 HMGB2 HMGN1 HMGN2 HNRNPA1 HNRNPA2B1 HNRNPA3 HNRNPAB HNRNPC HNRNPD HNRNPDL HNRNPF HNRNPH1 HNRNPH3 HNRNPK HNRNPM HNRNPU HNRNPUL2 HP HP1BP3 HPRT1 HPX HRG HSD17B10 HSD17B4 HSP90AA1 HSP90AB1 HSP90B1 HSPA12A HSPA12B HSPA1B HSPA2 HSPA4 HSPA5 HSPA8 HSPA9 HSPB1 HSPB6 HSPD1 HSPE1 HSPG2 IDH1 IDH2 IDH3A IGFBP2 IGFBP6 IGLL1 ILK IMMT INF2 IPO5 IQGAP1 ISG15 ISOC1 ITGA1 ITGA2B ITGA5 ITGA6 ITGA7 ITGB1 ITGB3 ITIH1 ITIH2 ITIH3 ITIH4 ITIH5 IVD JCHAIN JUP KCTD12 KDSR KGD4 KIF5B KLKB1 KNG1 KPNA4 KPNB1 KRT1 KRT10 KRT14 KRT16 KRT17 KRT18 KRT19 KRT3 KRT33A KRT34 KRT5 KRT6A KRT75 KRT78 KRT8 KRT81 KRT83 KRT85 KRTCAP2 LALBA LAMA3 LAMA4 LAMA5 LAMB1 LAMB2 LAMC1 LAMP1 LANCL1 LANCL2 LAP3 LASP1 LBP LCN2 LCP1 LDHA LDHB LEMD2 LGALS1 LGALS3 LGALS3BP LGALS9 LIPE LMAN2 LMCD1 LMF2 LMNA LMNB1 LMNB2 LNPK LOX LPP LRG1 LRP1 LSM4 LSS LTA4H LTBP2 LTF LUM LXN LYPLA1 LYVE1 MACROH2A1 MAL2 MAOA MAOB MAP1B MAP4 MAPK1 MAPK3 MAPRE1 MARCKS MBL2 MBP MCAM MCAT MDH1 MDH2 ME1 MECP2 MFAP2 MFAP5 MGAM MGLL MGST1 MGST3 MIEN1 MIF MLEC MPO MPP1 MPST MPZ MRI1 MSN MSRA MTAP MTCH1 MTCH2 MTHFD1 MTPN MUSTN1 MYADM MYH10 MYH11 MYH14 MYH9 MYL1 MYL12B MYL6 MYL9 MYO1B MYO1C MYOF NACA NAGA NANS NAP1L4 NAPA NAXD NCAM1 NDRG1 NDRG2 NDUFB11 NDUFS4 NEFH NEFL NEFM NES NHERF1 NIBAN1 NIBAN2 NID1 NID2 NIPSNAP3A NME1 NME2 NMRAL1 NNT NOMO1 NONO NPEPL1 NPEPPS NPM1 NRAS NSFL1C NT5E NUCKS1 NUCLEOLIN NUDT5 NUMA1 OGDH OGN OLFM4 OLFML1 OLFML3 ORM1 OSBP OSTF1 OXCT1 OXSR1 P4HB PA2G4 PABPC1 PACSIN2 PAFAH1B1 PAICS PALM PALM2AKAP2 PARK7 PARP1 PARVA PARVB PC PCBP1 PCCA PCK2 PCMT1 PCOLCE PCTP PCYOX1 PDAP1 PDCD5 PDCD6 PDCD6IP PDHA1 PDHB PDIA3 PDIA4 PDIA6 PDLIM1 PDLIM5 PDLIM7 PEA15 PEBP1 PEPD PF4 PFAS PFDN6 PFKL PFKP PFN1 PGAM1 PGD PGK1 PGLS PGLYRP1 PGM1 PGM2 PGM3 PGM5 PGRMC1 PGRMC2 PHB1 PHB2 PHGDH PHPT1 PHYH PI16 PICALM PIGR PIP4K2A PITPNB PKLR PKM PLAC8 PLBD2 PLCD1 PLEC PLG PLIN1 PLIN2 PLIN4 PLP2 PLS3 PLVAP PMM2 PMP2 PNP PNPO PODN PON1 PON2 PON3 POSTN PPA1 PPA2 PPBP PPIA PPIB PPID PPIL1 PPL PPP1CA PPP1R1B PPP1R7 PPP2R1A PPT1 PRDX1 PRDX2 PRDX3 PRDX5 PRDX6 PRELP PREP PRKACA PRKAR1A PRKAR2A PRKAR2B PRKCSH PRMT1 PROS1 PROZ PRPF19 PRPH PRPS1 PRTN3 PRX PRXL2A PRXL2B PSAP PSMA1 PSMA2 PSMA3 PSMA4 PSMA5 PSMA6 PSMA7 PSMB1 PSMB2 PSMB3 PSMB4 PSMB5 PSMB6 PSMB7 PSMC1 PSMC2 PSMC3 PSMC4 PSMC5 PSMC6 PSMD1 PSMD11 PSMD12 PSMD13 PSMD14 PSMD2 PSMD3 PSMD5 PSMD6 PSMD7 PSMD8 PSMD9 PSME1 PSME2 PSMF1 PSPH PTBP1 PTGES3 PTGIS PTGR1 PTGR2 PTMA PTP4A2 PTPA PXN PYCR3 PYGL QDPR QPRT QSOX1 RAB10 RAB11A RAB14 RAB18 RAB1A RAB1B RAB2A RAB35 RAB3B RAB5B RAB5C RAB6A RAB7A RAB8B RAC1 RAC2 RACK1 RAD23A RALA RALB RAN RANBP1 RAP1A RAP1B RAP2C RARS1 RBP4 RCN1 RDX REEP5 REXO2 RGN RHAG RHOA RHOG RIDA RNASE4 RNF123 RNH1 RNPEP RPIA RPL10A RPL10L RPL12 RPL13 RPL13A RPL14 RPL15 RPL17 RPL18 RPL18A RPL19 RPL22 RPL24 RPL26 RPL27 RPL27A RPL3 RPL30 RPL31 RPL34 RPL4 RPL5 RPL6 RPL7 RPL7A RPL8 RPLP0 RPLP2 RPN1 RPN2 RPS10 RPS11 RPS12 RPS13 RPS14 RPS16 RPS18 RPS19 RPS2 RPS20 RPS26 RPS27 RPS28 RPS3 RPS3A RPS4X RPS5 RPS6 RPS7 RPS8 RPS9 RPSA RRAS RRAS2 RRBP1 RSU1 RTCB RTN3 RTN4 RUVBL1 RUVBL2 S100A10 S100A11 S100A12 S100A14 S100A4 S100A7 S100A8 S100A9 S100G SAA4 SAMD7 SAMHD1 SAR1A SBDS SCARB2 SCIN SCN2A SCP2 SDS SEC22B SEC31A SEC61B SELENBP1 SELENOP SERBP1 SERPINA1 SERPINA3 SERPINA5 SERPINA7 SERPINB1 SERPINB4 SERPINB6 SERPINC1 SERPIND1 SERPINF1 SERPINF2 SERPINH1 SET SFRP4 SFXN3 SGTA SH3BGRL SH3BGRL2 SH3BGRL3 SH3GL1 SHMT1 SHPK SLC16A1 SLC16A7 SLC25A1 SLC25A24 SLC25A3 SLC25A4 SLC25A5 SLC29A1 SMOC1 SMS SNAP23 SNCG SNRPD1 SNRPD2 SNRPD3 SNTB2 SNX1 SNX12 SNX18 SNX2 SNX3 SNX5 SNX9 SOD1 SOD2 SORBS1 SORBS2 SORD SPARC SPCS2 SPO11 SPON1 SPR SPTA1 SPTAN1 SPTB SPTBN1 SRI SRP72 SRPX SRSF1 SRSF2 SRSF3 SSB ST13 STAT1 STAT3 STIM1 STIP1 STMN1 STOM STOML2 STT3A STX7 SUCLA2 SUCLG1 SUCLG2 SULT1A1 SUMO2 SUN2 SYNCRIP SYNM SYPL1 TAGLN TAGLN2 TALDO1 TAP1 TARS1 TATDN1 TBC1D24 TBCA TBCB TBCD TCP1 TECR TF TGFB1I1 TGFBI TGM1 TGM2 THBS1 THY1 TIMM13 TINAGL1 TJP1 TKT TLN1 TLN2 TM4SF1 TM9SF3 TMBIM1 TMED10 TMED2 TMED7 TMEM43 TMOD1 TMPO TMX4 TNPO1 TNS1 TNXB TOLLIP TOR1AIP1 TPD52 TPD52L2 TPI1 TPM1 TPM2 TPM3 TPSAB1 TPT1 TRA2B TRARG1 TREML1 TRIM25 TSC22D1 TSPO TTR TUBA4A TUBB TUBB1 TUBB2B TUBB4B TUBB6 TUFM TWF2 TXN TXNDC12 TXNDC17 TXNDC5 TXNRD2 U2AF2 UBA1 UBAC1 UBB UBE2K UBE2L3 UBE2N UBE2V1 UCHL1 UCHL3 UGDH UGGT1 UGP2 UMPS UQCRB UQCRC1 UQCRC2 UQCRFS1 USP14 USP35 USP5 USP9X UTRN VAMP2 VAPA VAPB VASP VAT1 VBP1 VCAN VCL VCP VDAC1 VDAC2 VDAC3 VIM VKORC1 VNN1 VPS26A VPS29 VPS35 VPS4B VTN VWF WARS1 WDR1 WFS1 XDH XPO1 XPO7 YBX1 YIPF5 YKT6 YOD1 YWHAB YWHAE YWHAG YWHAH YWHAQ YWHAZ ZFAND2B ZYX
